Paper: PMC6207248
Source: Rummagene, which extracts columns of genes from supplementary tables. Genes are given as human symbols even where the study used another organism, and not in the table's order.

Column: tacg-11-111.nxml--Gene_MIM_number
Genes (39): ACTA1, BICD2, BIN1, CHRNA1, CHRND, CHRNG, CNTN1, DMPK, DOK7, DPAGT1, ECEL1, ERBB3, FGFR2, FKRP, FOXP3, GBE1, GLE1, KLHL40, LMNA, MTM1, MUSK, MYBPC1, MYH3, MYOD1, NALCN, NEB, PDHA1, PIP5K1C, RAPSN, RYR1, SCN4A, SMN1, SYNE1, TNNI2, TNNT3, TPM2, TUBB2B, UBA1, ZMPSTE24
